Source: Rummagene, which extracts columns of genes from supplementary tables. Genes are given as human symbols even where the study used another organism, and not in the table's order.

Genes (17): ADGRF1 APOL1 ARL14 ATF3 CYP1A1 FST GABRE GEM IL11 KBTBD8 NRG1 RHOB SERPINB13 SERPINE1 STEAP4 STX11 TRERF1
Column: etm-14-03-2469.nxml--Gene_symbol
Caption: HSC-3 cells that were highly influenced by Gyp treatment in vitro are listed in **Table II**  Representative genes in HSC3 cells treated with gypenosidesGEMSERPINE1RHOBKBTBD8IL11ATF3CYP1A1ARL14TRNAU2STX11STEAP4GABRESERPINB13TRERF1APOL1FSTLOC100506718MIR205NRG1GPR110

Paper: PMC5609268
